Gene lists read by software from the paper's tables and supplementary files (Rummagene). Names were converted to human gene symbols, whatever the organism studied; row order is not kept.

Genes (16): BCLAF3, BGN, BRWD3, CLCN4, DIPK2B, DMD, DOCK11, ELF4, FHL1, GABRE, IL13RA1, OPHN1, SH3BGRL, SLITRK4, VMA21, WWC3
Column: v1.xml-Table_III-Gene

Genes (20): ANOS1, ARSD, CTPS2, CXorf38, DDX3X, EIF1AX, EIF2S3, GEMIN8, GPM6B, IQSEC2, KDM5C, NAP1L3, NLGN4X, OFD1, RBBP7, RPS4X, TCEANC, TRAPPC2, TXLNG, USP9X
Column: v1.xml-Table_IV-Gene

Paper: PMC5726546
